Paper: PMC12551311 (part 1 of 2)
Source: Rummagene, which extracts columns of genes from supplementary tables. Genes are given as human symbols even where the study used another organism, and not in the table's order.

Column: 40104_2025_Article_1270.nxml-Table_1-Symbol
Genes (34): ACTB ALPL ANPEP ANXA2 EZR IL1RAP INPP5E LGALS3BP MYH9 OVGP1 PIK3C2A RPL10A RPL13A RPL18 RPL19 RPL24 RPL27 RPL31 RPL36 RPL6 RPL7 RPL7A RPLP0 RPS16 RPS2 RPS24 RPS25 RPS4X RPS6 RPS8 RPS9 TUBB VCAN ZNF638

Column: 40104_2025_Article_1270.nxml-Table_2-Symbol
Genes (50): A2M ACTB ACTC1 AIDA ALB ATP5MF CAND1 CEP135 CLTC COPG1 DSG1 DSP EPHX2 FGA FGG FLNA GAPDH GET3 H1-2 HSP90AA1 HSPA8 HSPB1 INPP5E JUP KRT18 KRT19 KRT75 KRT76 KRT8 LAMC1 MELTF MYOF SEC16A SMC3 SMUG1 SPATS2L SPTAN1 SRSF3 SYNE1 SYNE2 TMPRSS6 TUBB TUBB4B UBE4A UPK1B VCAN VCP VIM VPS13D ZNF638

Column: 40104_2025_Article_1270.nxml-Table_3-Symbol
Genes (32): ARPC2 ATE1 CAPNS1 CCDC25 CMPK1 CRYAB EIF5 EIF6 ERAP2 FAT2 FKBP9 FSCN1 GDI1 GDI2 GNB4 GOLPH3 GSK3A LRRC17 NAP1L1 OSBPL9 PDCD10 PDIA3 POLR2H PPA1 RAB25 SCP2 SNAP23 SOX17 SRP72 STAG1 SURF4 YWHAH

Column: 40104_2025_1270_MOESM4_ESM.xlsx-A_CYCLIC-Unnamed_2
Genes (1348): A2M AARS1 ABCE1 ABCF1 ABHD14B ABI1 ABR ABRACL ABRAXAS2 ACAT2 ACE ACLY ACO1 ACP1 ACSL3 ACSL4 ACTB ACTC1 ACTL6A ACTN1 ACTN4 ACTR1A ACTR1B ACTR2 ACTR3 ADA ADAM10 ADSS2 AFDN AGRN AGTPBP1 AHCY AHCYL1 AHNAK AHSA1 AIDA AIMP1 AIMP2 AK1 AKAP9 AKR7A2 ALAD ALB ALDH16A1 ALDH1A1 ALDH2 ALDH3A2 ALDH3B1 ALDH5A1 ALDH9A1 ALDOA ALPL ALS2 ALYREF ANKFY1 ANO6 ANPEP ANXA11 ANXA2 ANXA4 ANXA5 ANXA6 ANXA7 AP1B1 AP1G1 AP1M2 AP2A1 AP2A2 AP2B1 AP2M1 AP2S1 AP3B1 AP3D1 APEH APMAP APOBEC3H APOD APPL1 APPL2 APRT AQP5 ARAF ARCN1 ARF3 ARF4 ARF6 ARFGEF1 ARG1 ARHGAP18 ARHGAP27 ARHGDIA ARHGEF10L ARHGEF37 ARL1 ARL15 ARL3 ARL6IP5 ARL8A ARL8B ARPC1B ARPC2 ARPC3 ARPC4 ARPC5 ARRDC1 ASCC3 ASNS ASRGL1 ATIC ATL3 ATP13A3 ATP13A4 ATP13A5 ATP1A1 ATP1B1 ATP2A2 ATP2B4 ATP5ME ATP6V0A1 ATP6V0D1 ATP6V1A ATP6V1E1 ATP8A1 ATP8B1 ATXN10 B3GNT3 BAG6 BAIAP2 BAIAP2L1 BASP1 BAX BCAS1 BCAT1 BLVRA BLVRB BPIFB1 BPNT1 BRK1 BROX BTF3 BUB3 C1QC CAB39 CAB39L CACNA2D1 CAD CALR CAMK2B CAMK2D CAMTA1 CAND1 CANX CAP1 CAPG CAPN1 CAPN5 CAPN6 CAPNS1 CAPS CAPZA1 CAPZA2 CAPZB CASK CAV1 CAVIN1 CBX3 CCDC186 CCDC91 CCM2 CCM2L CCNY CCT2 CCT3 CCT4 CCT5 CCT6A CCT7 CCT8 CD109 CD177 CD44 CD47 CD48 CD55 CD81 CD82 CD9 CDC42 CDC50A CDC50B CDH1 CDK5 CDSN CEACAM1 CEMIP CENPV CEP135 CFAP20 CFL1 CGN CHID1 CHMP2A CHMP4B CHMP4C CHMP6 CIB1 CKAP4 CKAP5 CKB CLDN1 CLDN3 CLIC1 CLIC4 CLIC5 CLTA CLTB CLTC CMBL CMPK1 CNDP2 CNN1 CNOT1 CNP COG3 COG6 COG7 COL12A1 COL15A1 COL18A1 COL1A1 COL6A1 COL6A3 COPA COPB1 COPB2 COPE COPG1 COPG2 COPS2 COPS4 COPZ1 CPD CPNE1 CPNE3 CRABP1 CRIP2 CRIPTO CRYAB CRYBG1 CS CSDE1 CSE1L CSK CSNK1A1 CSNK2A1 CSNK2A2 CSPG4 CST6 CSTF1 CTBP1 CTNND1 CTSD CTTN CUL2 CUL3 CUL4A CUL4B CUL5 CYB5A CYB5B CYB5R3 CYBRD1 CYFIP1 CYP39A1 CYP51A1 CYRIB CYSTM1 DAD1 DAG1 DARS1 DBI DBNL DCAF7 DCDC2 DCDC2B DCN DCTN1 DCTN2 DDAH2 DDT DDX1 DDX17 DDX18 DDX31 DDX39B DDX3X DDX6 DECR1 DEK DERA DES DGKA DGKB DGKZ DHFR DHX15 DHX30 DHX36 DHX9 DIAPH1 DIMT1 DIP2A DIP2B DIS3L2 DKC1 DLAT DNAH12 DNAH5 DNAH9 DNAJA1 DNAJA2 DNAJA4 DNAJB6 DNAJC13 DNAJC5 DNAJC9 DNASE1L1 DNM1L DNM2 DNPEP DOCK1 DOCK5 DOCK9 DPP3 DPP4 DPYSL2 DPYSL3 DSP DYNC1H1 DYNC1I2 DYNC1LI1 DYNC1LI2 DYNC2H1 DYNLL2 DYNLRB1 DYNLRB2 ECPAS EDC4 EEA1 EEF1A1 EEF1E1 EEF1G EEF2 EEFSEC EFHD2 EFNA1 EFR3A EFTUD2 EHD1 EHD2 EHD3 EHD4 EIF2A EIF2AK2 EIF2B2 EIF2B4 EIF2S1 EIF2S3 EIF3A EIF3B EIF3D EIF3E EIF3F EIF3I EIF3K EIF3L EIF3M EIF4A1 EIF4A2 EIF4A3 EIF4E EIF4G1 EIF5B ELANE ELAVL1 ELOA ELP1 ELP3 EMC2 EML2 EML4 ENDOD1 ENO1 ENPP1 ENPP3 ENPP4 ENTPD2 EPB41 EPB41L3 EPB41L5 EPCAM EPHX2 EPM2AIP1 EPPK1 EPRS1 EPS8 EPS8L1 EPS8L2 ERG28 ERLIN2 ERO1A ERP29 ERP44 ESD ESRP1 ESYT1 EXOC4 EZR FABP3 FAM120A FAM151A FAM177A1 FAM234A FARP1 FARSA FARSB FASN FAU FBL FBLL1 FBLN1 FBXW9 FCGBP FCSK FDFT1 FDPS FERMT1 FERMT2 FGA FGG FHL1 FKBP4 FKBP9 FLII FLNA FLNB FLNC FLVCR2 FMC1-LUC7L2 FN1 FOLH1 FRK FSCN1 FTH1 FUCA1 FUS FXR1 FXR2 G3BP1 G6PD GAK GALK1 GALNT2 GALNT7 GANAB GAPDH GAPVD1 GAR1 GARS1 GBA1 GBF1 GCA GCLC GCN1 GDI1 GDI2 GET3 GFPT1 GGT1 GIPC1 GIPC2 GLIPR2 GLOD4 GM2A GMPPA GMPPB GNA11 GNA13 GNA14 GNAI1 GNAI2 GNAI3 GNAQ GNAS GNB1 GNG12 GNPDA2 GOLGA3 GOLGA4 GOLGB1 GOLT1B GOT1 GPC1 GPM6A GPM6B GPRC5A GPRC5C GPX1 GPX4 GRB2 GRN GSTM3 GSTM5 GTPBP1 GYG1 GYS1 H1-0 H1-10 H1-2 H1-3 H1-5 H2BC21 HACL2 HDAC1 HDLBP HEATR5B HEBP1 HECW1 HEG1 HERC4 HGS HMGA1 HNRNPA1 HNRNPA2B1 HNRNPA3 HNRNPAB HNRNPD HNRNPH1 HNRNPH3 HNRNPK HNRNPL HNRNPM HNRNPR HNRNPU HNRNPUL1 HNRNPUL2 HP HP1BP3 HPRT1 HRAS HSD17B12 HSP90AA1 HSP90AB1 HSP90B1 HSPA2 HSPA4 HSPA4L HSPA5 HSPA6 HSPA8 HSPB1 HSPG2 HSPH1 HUWE1 HYAL2 HYOU1 IARS1 ICA1 IDE IDH1 IDH2 IFIT5 IGF2BP2 IGF2R IGL IL1RAP ILF2 ILF3 ILK INPP5E IPO4 IQGAP1 IQGAP2 IRF6 IST1 ITCH ITFG1 ITGA3 ITGA6 ITGB1 ITGB4 IVD JCHAIN JUP KARS1 KIAA1549 KIF13B KIF21A KIF2A KPNB1 KRAS KRIT1 KRT18 KRT19 KRT7 KRT75 KRT76 KRT8 KTN1 LAMA2 LAMA4 LAMB1 LAMB2 LAMC1 LAMP1 LAMP2 LANCL1 LANCL2 LAP3 LARP1 LARP7 LARS1 LASP1 LCN15 LCN2 LCP1 LDHA LDHB LDLR LGALS3 LGALS3BP LIMK2 LIN7C LLGL2 LMAN1 LMAN2 LMLN LMNA LMNB1 LMNB2 LNPEP LPCAT3 LRATD1 LRBA LRP1 LRP2 LRRC47 LTA4H LUC7L LYN LZTFL1 M6PR MACF1 MACROH2A1 MAGED2 MAL2 MAP4 MAPK3 MAPRE1 MARCKSL1 MARS1 MAT2A MATN4 MATR3 MBOAT2 MDH1 MELTF METAP2 MFGE8 MME MMP23B MOB1B MOCS3 MON2 MOV10 MPDU1 MPO MPP7 MPST MRTO4 MSMO1 MSN MSTN MTA1 MTHFD1 MUC1 MUC13 MUC16 MUC4 MUC5AC MVP MYADM MYBBP1A MYCBP2 MYH10 MYH11 MYH14 MYH9 MYL12B MYL3 MYL6 MYL9 MYLK MYO1A MYO1B MYO1C MYO1D MYO1E MYO5A MYO5B MYO5C MYO6 MYOF NAA15 NAALAD2 NACA NAP1L1 NAP1L4 NAPA NAPG NARS1 NASP NAT10 NCKAP1 NCSTN NDRG2 NEK3 NELFE NEMF NFIB NFIC NHERF1 NIBAN1 NIBAN2 NID1 NID2 NME2 NMRAL1 NONO NOP16 NOP56 NOXA1 NPC1 NPEPPS NRAS NSDHL NSF NSUN2 NT5E NTN1 NUCB1 NUCB2 NUCLEOLIN NUDC NUDT21 NUMA1 NUP93 OLA1 OLFM4 OTUB1 OVGP1 P4HB PABPC1 PABPC4 PACSIN2 PACSIN3 PAFAH1B1 PAFAH1B3 PAICS PAK2 PAK4 PALS1 PARD6B PARK7 PARP1 PARP4 PARVA PATJ PBXIP1 PCBP1 PCBP2 PCYOX1 PDCD10 PDCD4 PDCD6 PDCD6IP PDE5A PDIA3 PDIA4 PDIA6 PDLIM1 PDLIM5 PDXK PDZK1 PEBP1 PELP1 PEPD PFKFB2 PFKL PFKP PFN2 PGAM1 PGD PGK1 PGLS PGM1 PGM2 PGM5 PGRMC1 PHAX PHGDH PI4KA PICK1 PIGR PIK3C2A PIP4K2A PIP5K1A PITPNB PKHD1L1 PKM PKP1 PLA2G7 PLCB3 PLCB4 PLCH1 PLEC PLLP PLOD1 PLP2 PLS1 PLS3 PML PNP PODN PODXL POP1 PPFIA1 PPIB PPP1CA PPP1CB PPP1R16A PPP1R7 PPP2CA PPP2R1A PPP2R2A PPP2R5D PPP2R5E PRAF2 PRDX1 PRDX4 PRDX5 PRDX6 PRELP PREP PRKACA PRKAR2A PRKCD PRKCI PRKCSH PROM1 PROM2 PRPF19 PRPF4 PRPF8 PRPSAP1 PRRC1 PRSS8 PRXL2A PRXL2B PSAT1 PSMA1 PSMA2 PSMA3 PSMA4 PSMA5 PSMA6 PSMA7 PSMB1 PSMB10 PSMB2 PSMB3 PSMB4 PSMB5 PSMB6 PSMB8 PSMB9 PSMC1 PSMC2 PSMC3 PSMC4 PSMC5 PSMC6 PSMD1 PSMD11 PSMD12 PSMD13 PSMD2 PSMD3 PSMD5 PSME1 PSME2 PSME4 PTBP1 PTGFRN PTGIS PTGR1 PTGR2 PTK7 PTPN23 PTPRJ PTX3 PURA PURB PYCR3 PYGL QARS1 QDPR QSOX1 R3HCC1 RAB10 RAB11B RAB13 RAB14 RAB18 RAB1A RAB1B RAB22A RAB23 RAB25 RAB27B RAB2A RAB35 RAB3GAP1 RAB5A RAB5B RAB5C RAB6A RAB7A RAB7B RAB8A RABAC1 RAC1 RAC2 RACK1 RAD50 RALA RALB RAN RANBP9 RAP1A RAP2C RARRES1 RARS1 RASA4B RASAL1 RBBP4 RBBP7 RBM39 RBM47 RBM4B RBX1 RCC2 RCN2 RDH11 RDX REEP5 RELA REPIN1 RER1 RHEB RHOA RHOC RHOG RHPN2 RIC8A RIGI RNH1 RNPEP RO60 ROCK1 ROCK2 RP1 RP2 RPF2 RPL10 RPL10A RPL13 RPL13A RPL14 RPL18 RPL18A RPL19 RPL21 RPL22 RPL23 RPL24 RPL26 RPL27 RPL27A RPL28 RPL29 RPL3 RPL30 RPL31 RPL32 RPL34 RPL35 RPL36 RPL38 RPL4 RPL5 RPL6 RPL7 RPL7A RPL8 RPL9 RPLP0 RPLP2 RPN1 RPN2 RPS11 RPS14 RPS15 RPS15A RPS16 RPS17 RPS19 RPS2 RPS20 RPS24 RPS25 RPS26 RPS27 RPS27A RPS27L RPS3 RPS3A RPS4X RPS4Y1 RPS5 RPS6 RPS6KA1 RPS6KA3 RPS7 RPS8 RPS9 RPSA RRAS RRAS2 RRBP1 RRM1 RRS1 RSL1D1 RSPH4A RTCA RTCB RTN1 RTN3 RTN4 RTRAF RUVBL1 RUVBL2 S100A10 S100A11 S100A14 S100A16 S100A2 S100A4 SAMHD1 SAR1A SARS1 SART3 SBF1 SCAMP2 SCAMP3 SCARB2 SCIN SCP2 SDCBP SDCBP2 SDK1 SEC11A SEC13 SEC14L3 SEC16A SEC22B SEC23B SEC23IP SEC24A SEC24C SEC31A SEC61B SELENBP1 SEPTIN2 SEPTIN7 SEPTIN9 SERPINB1 SERPINB5 SERPINB6 SERPINH1 SF3B1 SF3B2 SF3B3 SF3B6 SFN SFPQ SFRP1 SH3BGRL3 SH3BP4 SHMT2 SLC1A1 SLC28A3 SLC34A2 SLC3A2 SLC44A2 SLC44A4 SLC5A1 SLC6A8 SLK SMAD3 SMC1A SMC3 SMCHD1 SMG8 SMIM5 SMPDL3B SMS SMUG1 SNAP23 SND1 SNRNP200 SNRPA SNRPD1 SNRPD3 SNRPN SNTN SNX18 SNX9 SORBS2 SORT1 SOX17 SPATS2L SPON1 SPTAN1 SPTBN1 SPTBN2 SRC SRI SRP54 SRP68 SRP72 SRPK1 SRPK2 SRSF10 SRSF2 SRSF3 SRSF7 SRSF9 SSB SSH3 SSRP1 ST13 ST14 STAG2 STAT1 STAT3 STAU1 STAU2 STIP1 STK24 STK39 STOM STOML3 STRAP STRN STRN3 STUM STX2 STX3 STX7 STXBP1 STXBP2 SUB1 SULT1A1 SULT1C4 SUPT16H SUSD2 SYNCRIP SYNE1 SYNE2 SYNGR1 SYNGR2 SYPL1 SYTL1 TACSTD2 TAGLN2 TALDO1 TAOK1 TAOK3 TARDBP TARS1 TAX1BP3 TBC1D10A TBCD TBL1XR1 TCAF2 TCP1 TECR TEP1 TES TFG TGFBI TGM1 TGM2 THY1 TJP1 TKT TLN1 TM9SF3 TMBIM1 TMC4 TMC5 TMED10 TMED4 TMED7 TMED9 TMPRSS6 TMSB4X TNC TNPO1 TNS1 TNXB TOLLIP TOM1L1 TOP1 TOP2B TOP3B TP53BP1 TP53RK TPD52L2 TPI1 TPM1 TPM3 TPMT TPPP3 TRA2B TRAP1 TRAPPC11 TRAPPC8 TRIM16 TRIM25 TRIM28 TRMT6 TRMT61A TSG101 TSLIG3A TSN TTC38 TTLL12 TUBA1A TUBA1C TUBA4A TUBB TUBB2A TUBB3 TUBB4A TUBB4B TUBB6 TUT7 TWF1 TXN U2AF1 U2SURP UACA UBA1 UBE2N UBE2V2 UBR4 UBR5 UCHL3 UGDH UGGT1 UGP2 UGT1A1 UNC45A UNC5CL UPF1 UPK1B UPK3BL2 USO1 USP10 USP40 USP5 USP9X VAC14 VAMP7 VAMP8 VAPB VARS1 VAT1 VCAN VCL VCP VDAC2 VIM VNN2 VPS13C VPS18 VPS26A VPS28 VPS35 VPS37B VPS37C VPS4B VTA1 VWA7 WARS1 WASF2 WASHC4 WASHC5 WASL WBP11 WDR1 WDR37 WDR77 WDR82 XPNPEP1 XPO1 XRCC5 YBX1 YBX3 YES1 YKT6 YTHDC2 YWHAB YWHAE YWHAG YWHAH YWHAQ YWHAZ ZBTB40 ZC3HAV1 ZNF326 ZNF384 ZNF629 ZNF638 ZNF768 ZNFX1

Column: 40104_2025_1270_MOESM4_ESM.xlsx-B_PREGNANT-Unnamed_2
Genes (1622): A2M AAK1 AARS1 ABCC1 ABCC3 ABCE1 ABCF1 ABHD14B ABI1 ABI2 ABR ABRACL ABRAXAS2 ACAT2 ACE ACLY ACO1 ACSL3 ACSL4 ACTB ACTC1 ACTL6A ACTN1 ACTN4 ACTR1A ACTR1B ACTR2 ACTR3 ADAM10 ADD1 ADH5 ADSS2 AFDN AGL AGR2 AGRN AGTPBP1 AHCY AHCYL1 AHNAK AHNAK2 AIDA AIMP1 AK1 AK7 AKAP13 AKAP9 AKR7A2 ALAD ALB ALDH16A1 ALDH18A1 ALDH1A1 ALDH3A2 ALDH3B1 ALDH5A1 ALDH6A1 ALDH9A1 ALDOA ALPL ALS2 ALS2CL ALYREF ANK3 ANKFY1 ANKMY2 ANO6 ANPEP ANXA11 ANXA2 ANXA4 ANXA5 ANXA6 ANXA7 AOC3 AP1B1 AP1G1 AP1G2 AP1M1 AP1M2 AP1S1 AP1S2 AP2A1 AP2A2 AP2B1 AP2M1 AP2S1 AP3B1 AP3D1 APEH APMAP APOB APOBEC3H APOD APPL2 APRT AQP5 ARAF ARCN1 ARF3 ARF4 ARF6 ARFGEF1 ARFGEF2 ARG1 ARHGAP1 ARHGAP18 ARHGAP26 ARHGAP27 ARHGDIA ARHGEF10L ARHGEF15 ARHGEF2 ARHGEF37 ARL1 ARL15 ARL3 ARL6 ARL6IP5 ARL8A ARL8B ARMC8 ARPC1A ARPC1B ARPC2 ARPC3 ARPC4 ARPC5 ARPC5L ARRDC1 ASCC3 ASF1A ASL ASPH ASRGL1 ATG3 ATIC ATL2 ATL3 ATP13A3 ATP13A4 ATP13A5 ATP1A1 ATP1B1 ATP2A2 ATP2A3 ATP2B2 ATP2B4 ATP6AP1 ATP6V0A1 ATP6V0D1 ATP6V1A ATP6V1B2 ATP6V1E1 ATP6V1G1 ATP8A1 ATP8B1 B3GNT3 BAIAP2 BAIAP2L1 BASP1 BAX BCAP31 BCAS1 BCAT1 BIRC6 BLVRA BLVRB BPNT1 BRK1 BROX BTF3 BTF3L4 BUB3 BYSL BZW2 C1QB C1QC C8orf33 CAB39 CACNA2D1 CAD CALR CAMK2B CAMK2D CAMTA1 CAND1 CANX CAP1 CAPG CAPN1 CAPN2 CAPN5 CAPN6 CAPN7 CAPNS1 CAPRIN1 CAPS CAPZA1 CAPZA2 CAPZB CARMIL1 CAV1 CAVIN1 CBX3 CCAR2 CCDC22 CCDC47 CCDC6 CCDC91 CCM2 CCM2L CCNY CCT2 CCT3 CCT4 CCT5 CCT6A CCT7 CCT8 CD109 CD44 CD47 CD48 CD55 CD58 CD81 CD82 CD9 CDC42 CDC42BPB CDC50A CDC50B CDH1 CDK5 CDSN CEACAM1 CENPV CEP135 CETN2 CFAP20 CFL1 CGN CHID1 CHMP2A CHMP2B CHMP4B CHMP4C CHMP6 CHTOP CHUK CIB1 CKAP4 CKAP5 CKB CLDN1 CLDN3 CLIC1 CLIC4 CLIC5 CLIP1 CLTA CLTB CLTC CMAS CMBL CMTM6 CNDP2 CNOT1 CNP CNPY2 COG1 COG2 COG3 COG4 COG5 COG6 COG7 COL12A1 COL14A1 COL15A1 COL18A1 COL1A1 COL1A2 COL4A1 COL6A1 COL6A3 COPA COPB1 COPB2 COPE COPG1 COPG2 COPS2 COPS3 COPS4 COPS5 COPS6 COPS7A COPS8 COPZ1 CPD CPNE1 CPNE3 CRB2 CRIPTO CRYAB CRYBG1 CS CSDE1 CSE1L CSK CSNK1A1 CSNK1G3 CSNK2A1 CSNK2A2 CSPG4 CSRP1 CSTF1 CTBP1 CTNNA1 CTNNB1 CTSD CUL3 CUL4A CUL4B CUL5 CUL9 CYB5A CYB5B CYB5R3 CYBRD1 CYFIP1 CYP39A1 CYSTM1 DAD1 DAGLB DARS1 DBI DBNL DCAKD DCDC2 DCTN1 DCTN2 DCTN3 DCTN4 DDAH2 DDB1 DDOST DDX1 DDX17 DDX31 DDX39B DDX3X DDX47 DDX5 DDX54 DDX6 DEK DERA DES DGKA DGKB DGKZ DHFR DHRS7 DHRS7B DHX30 DHX36 DHX9 DIMT1 DIP2A DIP2B DIS3L2 DKC1 DLAT DMXL1 DNAAF5 DNAH11 DNAH12 DNAH5 DNAH7 DNAH9 DNAJA1 DNAJA2 DNAJA4 DNAJB11 DNAJB6 DNAJC13 DNAJC5 DNAJC9 DNASE1L1 DNM2 DNPEP DOCK1 DOCK5 DOCK9 DPP3 DPP4 DPYSL2 DPYSL3 DRG1 DSG1 DSP DST DSTN DYNC1H1 DYNC1I2 DYNC1LI1 DYNC1LI2 DYNC2H1 DYNC2I1 DYNLL2 DYNLRB1 DYNLRB2 ECPAS EDC4 EEA1 EEF1A1 EEF1B2 EEF1E1 EEF1G EEF2 EEFSEC EFHD2 EFNA1 EFR3A EFTUD2 EGFLAM EHD1 EHD2 EHD3 EHD4 EIF2A EIF2AK2 EIF2B4 EIF2B5 EIF2S1 EIF2S3 EIF3A EIF3B EIF3D EIF3E EIF3F EIF3H EIF3I EIF3K EIF3L EIF3M EIF4A1 EIF4A2 EIF4A3 EIF4H EIF5B ELAVL1 ELMO3 ELOA ELOB ELOC ELP1 ELP3 EMC1 EMC2 EML2 EML3 EML4 ENDOD1 ENO1 ENPP1 ENPP3 ENPP4 ENTPD2 EPB41 EPB41L1 EPB41L3 EPB41L5 EPCAM EPHX1 EPHX2 EPM2AIP1 EPPK1 EPRS1 EPS8 EPS8L1 EPS8L2 ERG28 ERLIN1 ERLIN2 ERO1A ERP29 ERP44 ESD ESRP1 ESYT1 ESYT2 ETFB EWSR1 EXOC1 EXOC3 EXOC4 EZR F11R FABP3 FAM120A FAM120C FAM151A FAM177A1 FAM234A FAP FARP1 FARSA FARSB FASN FAU FBLL1 FCGBP FCSK FDFT1 FDPS FERMT1 FGA FGG FHL1 FKBP4 FKBP9 FLII FLNA FLNB FLNC FLOT1 FLOT2 FLVCR2 FMC1-LUC7L2 FN1 FNBP1L FNTA FOLH1 FRK FRYL FSCN1 FTH1 FUCA1 FUS FXR1 FXR2 G6PD GAK GALK1 GALNT2 GANAB GAPDH GAPVD1 GAR1 GARS1 GCA GCC2 GCLC GCN1 GDI1 GDI2 GET3 GFPT1 GGT1 GID8 GIPC1 GIPC2 GK5 GLIPR2 GLOD4 GM2A GMDS GMPPA GMPPB GNA11 GNA13 GNA14 GNAI1 GNAI2 GNAI3 GNAQ GNAS GNB1 GNB2 GNG10 GNG12 GNG2 GNL1 GNPDA2 GOLGA2 GOLGA3 GOLGA4 GOLGA5 GOLGB1 GOLPH3 GOLT1B GOT1 GPC1 GPM6A GPM6B GPRC5A GPRC5C GPT2 GPX1 GPX4 GRB2 GSK3B GSS GSTM3 GSTM5 GTPBP1 GUCY1B1 GYS1 H1-0 H1-10 H1-2 H1-3 H1-5 H2BC21 HACD3 HACL2 HARS1 HBB HBS1L HDAC1 HDLBP HEATR5B HEBP1 HECTD3 HECW1 HEG1 HERC1 HERC4 HGS HID1 HMGA1 HMMR HMOX2 HNRNPA1 HNRNPA2B1 HNRNPA3 HNRNPAB HNRNPD HNRNPH1 HNRNPH3 HNRNPK HNRNPL HNRNPM HNRNPR HNRNPU HNRNPUL1 HNRNPUL2 HOOK1 HP HP1BP3 HPRT1 HRAS HSD17B12 HSD17B7 HSP90AA1 HSP90AB1 HSP90B1 HSPA2 HSPA4 HSPA5 HSPA6 HSPA8 HSPA9 HSPB1 HSPG2 HSPH1 HTT HUWE1 HYAL2 HYOU1 IARS1 ICA1 IDH1 IDH2 IFIT5 IFT140 IGBP1 IGF2R IGL IKBKB IL1RAP ILF2 ILF3 ILK INPP5A INPP5E IPO4 IPO5 IPO9 IQGAP1 IQGAP2 IRF6 ISOC1 IST1 ITCH ITFG1 ITGA2 ITGA3 ITGA6 ITGB1 ITGB1BP1 ITGB4 IVD JAK3 JCHAIN JUP KARS1 KCTD12 KIAA1549 KIF13B KIF21A KIF2A KIF3A KIF5B KIF5C KLC4 KPNB1 KRAS KRIT1 KRT17 KRT18 KRT19 KRT7 KRT75 KRT76 KRT8 KTN1 LAMA2 LAMA4 LAMA5 LAMB1 LAMB2 LAMC1 LAMC3 LAMP1 LAMP2 LANCL1 LANCL2 LAP3 LARP1 LARP7 LARS1 LAS1L LASP1 LCN2 LCP1 LDHA LDHB LDLR LGALS1 LGALS3 LGALS3BP LIMK2 LIN7C LLGL2 LMAN1 LMAN2 LMLN LMNB1 LMNB2 LNPEP LPCAT3 LRATD1 LRBA LRP1 LRP2 LRRC47 LRRC59 LTA4H LTN1 LUC7L LUC7L3 LYN LZTFL1 M6PR MACF1 MACROH2A1 MAEA MAGED2 MAL2 MAP1B MAP2K3 MAP4 MAP4K4 MAPK1 MAPK3 MAPRE1 MARCKS MARCKSL1 MARS1 MAT2A MATN4 MATR3 MBD2 MBOAT2 MCCC2 MDH1 MECP2 MEMO1 METAP2 MFGE8 MINK1 MLEC MME MMS19 MOB1B MOCS3 MOGS MON2 MOV10 MPDU1 MPP7 MPST MRTO4 MSI2 MSMO1 MSN MTA2 MTAP MTDH MTHFD1 MTOR MTPN MUC1 MUC13 MUC16 MUC4 MUC5AC MVB12A MVP MYADM MYBBP1A MYCBP2 MYH10 MYH11 MYH14 MYH9 MYL12B MYL3 MYL6 MYL9 MYLK MYO1A MYO1B MYO1C MYO1D MYO1E MYO5A MYO5B MYO5C MYO6 MYOF NAA15 NAALAD2 NACA NAP1L1 NAP1L4 NAPA NAPG NARS1 NASP NAT10 NBEAL1 NCBP1 NCKAP1 NCSTN NDRG2 NELFE NEMF NES NF2 NFIC NHERF1 NHSL3 NIBAN1 NIBAN2 NID1 NID2 NIFK NME2 NME9 NMRAL1 NONO NOP2 NOSTRIN NOXA1 NPC1 NPEPPS NPR1 NQO1 NRAS NRF1 NSDHL NSF NSFL1C NSUN2 NT5E NUCB1 NUCB2 NUCLEOLIN NUDT21 NUMA1 NUP43 NUP93 NXNL2 OGFRL1 OLA1 OPLAH OSBPL10 OSBPL9 OSGEP OTUB1 OVGP1 OXSR1 P4HB PA2G4 PABPC1 PABPC4 PACSIN1 PACSIN2 PACSIN3 PAFAH1B1 PAFAH1B3 PAK2 PAK4 PALLD PALS1 PARD6B PARK7 PARP1 PARP4 PARVA PATJ PBRM1 PBXIP1 PC PCBP1 PCBP2 PCCB PCYOX1 PDCD10 PDCD4 PDCD6 PDCD6IP PDE5A PDIA3 PDIA4 PDIA6 PDLIM1 PDLIM5 PDPK1 PDS5A PDS5B PDXK PDZK1 PEBP1 PEPD PFKFB2 PFKL PFKP PGAM1 PGD PGK1 PGLS PGM1 PGM2 PGM5 PGRMC1 PHAX PHGDH PI4KA PICALM PICK1 PIGR PIK3C2A PIK3R4 PIP4K2A PIP4P1 PIP5K1A PITPNB PKHD1L1 PKM PKP1 PLA2G4A PLCB3 PLCB4 PLCH1 PLEC PLLP PLP2 PLRG1 PLS1 PLS3 PLSCR4 PLXNB2 PML PNP PODN PODXL POLR2B POLR2E POLR2H POLR3A POP1 POP4 PPFIA1 PPIB PPP1CA PPP1CB PPP2CA PPP2R1A PPP2R2A PPP2R5D PPP2R5E PPP5C PPP6R3 PRAF2 PRDX1 PRDX4 PRDX5 PRDX6 PRELP PREP PRG4 PRKAA1 PRKACA PRKAR2A PRKAR2B PRKCD PRKCG PRKCI PRMT5 PRNP PRODH PROM1 PROM2 PRPF4 PRPF8 PRPSAP1 PRSS8 PRXL2A PRXL2B PSAT1 PSMA1 PSMA2 PSMA3 PSMA4 PSMA5 PSMA6 PSMA7 PSMB1 PSMB10 PSMB2 PSMB3 PSMB4 PSMB5 PSMB6 PSMB8 PSMB9 PSMC1 PSMC2 PSMC3 PSMC4 PSMC5 PSMC6 PSMD1 PSMD11 PSMD12 PSMD13 PSMD14 PSMD2 PSMD3 PSMD4 PSMD5 PSMD6 PSMD7 PSMD8 PSME1 PSME2 PSME4 PTGFRN PTGIS PTGR2 PTK2 PTK7 PTPN1 PTPN23 PTPN6 PTPRC PTPRD PTPRJ PTX3 PURA PURB PWP1 PXK PYCR3 PYGB PYGL QARS1 QDPR R3HCC1 RAB10 RAB11B RAB13 RAB14 RAB18 RAB1A RAB1B RAB23 RAB25 RAB27B RAB2A RAB35 RAB3GAP1 RAB5A RAB5B RAB5C RAB6A RAB7A RAB7B RAB8A RAB8B RABAC1 RABEP1 RABGEF1 RAC1 RAC3 RACK1 RAD50 RALA RALB RAN RANBP1 RANBP10 RANBP2 RANBP9 RAP1A RAP1B RAP2C RARRES1 RARS1 RASA4B RASSF4 RBBP4 RBBP7 RBM39 RBM47 RBM4B RBX1 RC3H1 RCN1 RCN2 RDH11 RDX REEP5 RELCH REPIN1 RER1 RHEB RHOA RHOC RHOG RHPN2 RIGI RIPOR1 RNH1 RNPEP RO60 ROCK1 ROCK2 RP2 RPA1 RPF2 RPL10 RPL10A RPL13 RPL13A RPL14 RPL18 RPL18A RPL19 RPL21 RPL22 RPL23 RPL24 RPL26 RPL27 RPL27A RPL28 RPL29 RPL3 RPL30 RPL31 RPL32 RPL34 RPL35 RPL36 RPL38 RPL4 RPL5 RPL6 RPL7 RPL7A RPL8 RPL9 RPLP0 RPLP2 RPN1 RPN2 RPP25L RPRD1B RPS10 RPS11 RPS14 RPS15 RPS15A RPS16 RPS17 RPS19 RPS2 RPS20 RPS24 RPS25 RPS26 RPS27 RPS27A RPS27L RPS28 RPS3 RPS3A RPS4X RPS4Y1 RPS5 RPS6 RPS6KA1 RPS6KA3 RPS7 RPS8 RPS9 RPSA RRAS RRAS2 RRBP1 RRM1 RRP12 RRS1 RSL1D1 RTCA RTCB RTN1 RTN3 RTN4 RTRAF RUVBL1 RUVBL2 S100A10 S100A14 S100A16 S100A2 S100A4 SACK1H SACM1L SAMHD1 SART3 SBF1 SCAMP2 SCAMP3 SCARB2 SCFD1 SCIN SCRN1 SDCBP SDCBP2 SDK1 SEC11A SEC13 SEC14L3 SEC16A SEC22B SEC23A SEC23B SEC23IP SEC24A SEC31A SEC61B SEC61G SELENBP1 SEPSECS SEPTIN11 SEPTIN2 SEPTIN7 SEPTIN9 SERPINB1 SERPINB5 SERPINH1 SF3B1 SF3B3 SFN SFPQ SFRP1 SH3BGRL3 SHMT2 SKAP2 SKIC2 SLC12A2 SLC15A2 SLC1A1 SLC28A3 SLC34A2 SLC39A8 SLC44A1 SLC44A2 SLC44A4 SLC4A1 SLC5A1 SLC6A20 SLC6A8 SLK SMC1A SMC3 SMCHD1 SMG1 SMG8 SMIM5 SMPDL3B SMS SMUG1 SNAP23 SND1 SNRNP200 SNRNP70 SNRPA SNRPA1 SNRPB2 SNRPD1 SNRPD3 SNRPN SNX18 SNX2 SNX27 SNX5 SNX9 SORBS2 SORL1 SORT1 SOX17 SPAG1 SPATS2L SPCS3 SPINT2 SPON1 SPR SPTAN1 SPTBN1 SPTBN2 SPTLC1 SRC SRI SRP14 SRP54 SRP68 SRP72 SRPK1 SRPK2 SRSF10 SRSF2 SRSF3 SRSF6 SRSF7 SRSF9 SSB SSH3 SSR1 SSR4 ST13 ST14 STAM2 STARD5 STAT1 STAT3 STAU1 STAU2 STIP1 STK10 STK24 STK25 STK3 STOM STOML3 STRAP STRN STUM STX11 STX2 STX3 STX4 STX7 STXBP1 STXBP2 SUB1 SULT1A1 SULT1C4 SUPT16H SUSD2 SWAP70 SYNCRIP SYNE1 SYNE2 SYNGR1 SYNGR2 SYPL1 TAGLN TAGLN2 TAOK1 TAOK3 TAP1 TAP2 TAPBP TARS1 TAX1BP3 TBC1D10A TBC1D10B TBCD TCAF2 TCP1 TECR TEP1 TERF2 TES TFEB TFG TGFBI TGM1 TGM2 THOC2 THUMPD3 THY1 TIAM1 TJP1 TKFC TKT TLE2 TLN1 TM9SF3 TMBIM1 TMC4 TMC5 TMED10 TMED4 TMED7 TMED9 TMEM33 TMPO TMPRSS2 TMPRSS6 TMSB4X TMX3 TNXB TOE1 TOLLIP TOM1 TOM1L1 TOP1 TOP2B TOP3B TOR1B TP53BP1 TP53RK TPI1 TPM1 TPM3 TPM4 TPMT TPPP3 TPR TRAP1 TRAPPC11 TRAPPC12 TRAPPC3 TRAPPC8 TREH TRIM25 TRIM28 TRIM5 TRIP11 TRMT6 TRMT61A TRRAP TSC1 TSG101 TSLIG3B TSN TSR1 TTC38 TTLL12 TUBA1A TUBA1C TUBA4A TUBB TUBB2A TUBB3 TUBB4A TUBB4B TUBB6 TUBGCP3 TULP3 TUT7 TWF1 TWF2 TXN TXNDC5 TXNL1 TXNRD1 U2SURP UACA UBA1 UBA2 UBA6 UBE2N UBE2V2 UBE3A UBE4A UBR4 UBTF UCHL3 UFL1 UGDH UGGT1 UGP2 UGT1A1 UNC45A UNC5CL UPF1 UPK1B UPK3B UPK3BL2 USO1 USP10 USP14 USP40 USP5 USP9X UTRN VAC14 VAMP2 VAMP7 VAMP8 VAPB VARS1 VAT1 VAV1 VCAN VCL VCP VDAC1 VDAC2 VIM VNN2 VPS11 VPS13C VPS13D VPS16 VPS18 VPS26A VPS28 VPS29 VPS35 VPS36 VPS37B VPS37C VPS4B VPS52 VTA1 VWA7 VWF WARS1 WASF2 WASHC4 WASHC5 WASL WBP11 WDR1 WDR18 WDR37 WDR48 WDR5 WDR77 WDR81 WDR82 XPNPEP1 XPO1 XRCC5 XRCC6 YARS1 YBX1 YBX3 YES1 YIF1A YKT6 YTHDC2 YWHAB YWHAE YWHAG YWHAH YWHAQ YWHAZ ZBTB40 ZC3HAV1 ZKSCAN8 ZNF326 ZNF358 ZNF629 ZNF638 ZNF768 ZNF787 ZNFX1 ZZEF1

Column: 40104_2025_1270_MOESM4_ESM.xlsx-C_DAP-Unnamed_2
Genes (11): ADSS2 CMBL EPCAM ESD HSPA2 LAMC1 MATN4 NFIC PSMB2 SCARB2 TTLL12

Column: 40104_2025_1270_MOESM4_ESM.xlsx-D_TOP100_CY-PG-Unnamed_2
Genes (87): ACSL4 ACTB ALPL ANPEP ANXA2 CLTC COPG1 EIF2S3 ELOA EZR FAU GAPDH H1-10 H1-2 HSPA8 HSPB1 IL1RAP INPP5E ITCH KRT18 KRT76 LGALS3BP LMLN MUC16 MVP MYH9 MYL12B MYL6 MYOF NACA NUCLEOLIN OVGP1 PIK3C2A RARRES1 RPL10 RPL10A RPL13 RPL13A RPL14 RPL18 RPL19 RPL21 RPL22 RPL23 RPL24 RPL26 RPL27 RPL27A RPL28 RPL3 RPL31 RPL34 RPL35 RPL36 RPL4 RPL5 RPL6 RPL7 RPL7A RPL8 RPLP0 RPLP2 RPS11 RPS15 RPS15A RPS16 RPS2 RPS24 RPS25 RPS26 RPS27 RPS27A RPS3A RPS4X RPS6 RPS8 RPS9 SULT1A1 TUBB TUBB2A TUBB4B UPK1B UPK3BL2 VCAN VCP YBX1 ZNF638

Column: 40104_2025_1270_MOESM4_ESM.xlsx-D_TOP100_CY-PG-Unnamed_7
Genes (90): ACSL4 ACTB ALPL ANPEP ANXA2 CLTC COPG1 DYNC1H1 EIF2S3 ELOA ENPP3 EPS8 EZR FAU GAPDH GNB1 H1-10 H1-2 HSPB1 IL1RAP INPP5E JCHAIN KRT18 KRT76 LGALS3BP LMLN MUC16 MVP MYH9 MYL12B MYL6 NACA NUCLEOLIN PIK3C2A PROM2 RPL10 RPL10A RPL13 RPL13A RPL14 RPL18 RPL19 RPL21 RPL22 RPL24 RPL26 RPL27 RPL27A RPL28 RPL3 RPL30 RPL31 RPL34 RPL35 RPL36 RPL4 RPL5 RPL6 RPL7 RPL7A RPL8 RPLP0 RPLP2 RPS11 RPS15 RPS15A RPS16 RPS2 RPS24 RPS25 RPS26 RPS27 RPS27A RPS3A RPS4X RPS4Y1 RPS6 RPS8 RPS9 S100A10 SMUG1 SULT1A1 TUBB TUBB2A TUBB4B UPK3BL2 VCAN VCP YBX1 ZNF638

Column: 40104_2025_1270_MOESM5_ESM.xlsx-A_EXPL-Unnamed_2
Genes (1387): A2M AARS1 ABCE1 ABCF1 ABHD14B ABI1 ABI3BP ABRAXAS2 ACAA2 ACADM ACE ACLY ACO1 ACO2 ACP1 ACP2 ACSL4 ACSS2 ACSS3 ACTA2 ACTB ACTC1 ACTL6A ACTN1 ACTN4 ACTR10 ACTR1A ACTR1B ACTR2 ACTR3 ADA ADAM10 ADD1 ADD3 ADK ADRM1 ADSL ADSS2 AGRN AGTPBP1 AHCY AHCYL1 AHNAK AHNAK2 AHSA1 AIDA AIMP1 AIMP2 AK7 AKAP12 AKAP9 AKR7A2 ALAD ALB ALDH16A1 ALDH18A1 ALDH1A1 ALDH2 ALDH3A2 ALDH3B1 ALDH5A1 ALDH6A1 ALDH7A1 ALDH9A1 ALDOA ALPL ALYREF AMDHD1 AMDHD2 ANK3 ANKFY1 ANKRD44 ANPEP ANXA11 ANXA2 ANXA4 ANXA5 ANXA6 ANXA7 AOC1 AOC3 AP1B1 AP1G1 AP1M1 AP1M2 AP1S1 AP1S2 AP2A1 AP2A2 AP2B1 AP2M1 AP2S1 AP3B1 AP3D1 APEX1 API5 APMAP APOB APPL2 APRT ARCN1 ARF3 ARF4 ARFGEF1 ARG1 ARHGAP1 ARHGAP18 ARHGAP26 ARHGDIA ARHGEF37 ARL2 ARL3 ARL6IP5 ARL8A ARL8B ARPC1A ARPC1B ARPC2 ARPC3 ARPC4 ARPC5 ARPC5L ASPSCR1 ASRGL1 ATG3 ATG4B ATIC ATL3 ATP13A3 ATP1A1 ATP1B1 ATP2A1 ATP2B2 ATP2B4 ATP5F1A ATP5F1B ATP5ME ATP6V0A1 ATP6V0D1 ATP6V1B2 ATP6V1E1 ATP6V1H ATP8A1 ATP8B1 ATXN10 BAIAP2L1 BAX BCAP31 BCAT1 BCL2L13 BIRC6 BLMH BLVRA BLVRB BROX BUB3 BZW2 C1QBP C1QC C8B CAB39 CAB39L CACNA2D1 CAD CALD1 CAMK2D CAMTA1 CAND1 CANX CAP1 CAP2 CAPN1 CAPN2 CAPN5 CAPNS1 CAPRIN1 CAPS CAPZA1 CAPZA2 CAPZB CARM1 CASK CASP8 CAV1 CAVIN1 CAVIN3 CBR3 CBS CBX3 CBX5 CCAR2 CCDC91 CCDC93 CCT2 CCT3 CCT4 CCT5 CCT6A CCT7 CCT8 CD109 CD47 CD81 CD9 CDC37 CDC42 CDC50A CDCP1 CDH1 CDH13 CDK5 CEACAM1 CEMIP CENPV CFL1 CGN CHKB CHMP4A CKAP4 CKB CLDN1 CLIC1 CLIC4 CLINT1 CLIP1 CLTA CLTB CLTC CMAS CMTM6 CNDP2 CNN1 CNOT1 CNOT9 CNP CNRIP1 COG1 COG7 COL12A1 COL14A1 COL15A1 COL18A1 COL1A1 COL1A2 COL4A1 COL4A2 COL6A1 COL6A3 COMMD2 COPA COPB1 COPB2 COPE COPG1 COPG2 COPS2 COPS3 COPS4 COPS5 COPS6 COPS7A COPS7B COPS8 COPZ1 CORO1B CORO1C CORO2A CPD CPNE1 CPNE3 CRYBG1 CRYL1 CS CSE1L CSK CSNK1A1 CSNK2A1 CSPG4 CSRP1 CSTF3 CTBP1 CTNNA1 CTNNA2 CTNNB1 CTNND1 CTPS2 CTSB CTSD CUL2 CUL3 CUL4A CUL4B CUL5 CYB5B CYB5R3 CYFIP1 CYRIB DAG1 DARS1 DBNL DCAF1 DCAF7 DCN DCPS DCTN1 DCTN2 DCTN3 DDAH2 DDB1 DDX1 DDX17 DDX21 DDX31 DDX39B DDX3X DDX5 DDX6 DEK DERA DES DGKA DGKZ DHDH DHFR DHRS7 DHRS7B DHX15 DHX9 DIAPH1 DIP2B DIS3L2 DKC1 DLAT DLST DNAH9 DNAJA1 DNAJB1 DNAJC13 DNM1L DNM2 DNPEP DOCK1 DOCK5 DPYSL2 DPYSL3 DSG1 DSG2 DSP DST DSTN DUSP23 DYNC1H1 DYNC1I2 DYNC1LI1 DYNC2H1 DYNLL2 ECH1 ECI2 ECPAS EEA1 EEF1A1 EEF1B2 EEF1E1 EEF1G EEF2 EFCAB7 EFTUD2 EGFLAM EHD1 EHD2 EHD4 EIF1AX EIF2B3 EIF2B4 EIF2B5 EIF2S1 EIF2S3 EIF3A EIF3B EIF3D EIF3E EIF3F EIF3H EIF3I EIF3L EIF3M EIF4A1 EIF4A2 EIF4A3 EIF4E EIF4G1 EIF5A EIF5B ELAVL1 ELMO3 ELOA ELOC ELP1 ELP3 EMILIN1 EMILIN2 EML3 EML4 ENDOD1 ENO1 ENPP1 ENPP3 ENPP4 ENPP6 EPB41L2 EPCAM EPHX1 EPHX2 EPM2AIP1 EPPK1 EPRS1 EPS8 EPS8L1 ERG28 ERH ERP44 ESD ESYT2 ETF1 ETFA ETFB EXOC3 EXOSC4 EZR F3 F9 FAAP100 FAM120A FAM120B FAM120C FAM234A FAP FARP1 FARSA FARSB FASN FAU FBL FBLL1 FBLN1 FBLN2 FBXO22 FBXW9 FCSK FDFT1 FDPS FERMT2 FGA FGG FH FHL1 FKBP4 FKBP5 FLNA FLNB FLNC FLOT2 FMC1-LUC7L2 FN1 FN3KRP FOCAD FSCN1 FTH1 FUBP1 FUCA1 FXR2 G3BP1 G6PD GAA GAK GALK1 GALK2 GALM GANAB GAPDH GAPDHS GAPVD1 GAR1 GARS1 GBA1 GCA GCC2 GCDH GCLC GDPGP1 GET3 GET4 GFPT1 GGA2 GGT1 GLIPR2 GLUD1 GMDS GMPPA GMPPB GMPR2 GMPS GNA11 GNA13 GNAI2 GNAI3 GNAO1 GNAQ GNAS GNB1 GNL1 GNPNAT1 GOLGA3 GOLGA4 GOLGA5 GOLGB1 GOLT1B GORAB GOT2 GPC1 GPD1L GPHN GPS1 GPX1 GSK3B GSTM3 GYG1 GYS1 H1-0 H1-1 H1-10 H1-2 H1-3 H1-5 H2AZ2 H2BC21 HACD3 HACL2 HAPLN3 HAT1 HCFC1 HDAC1 HDAC10 HDAC2 HDLBP HECTD3 HERC4 HGS HIBCH HK1 HMGA1 HMGB1 HMMR HMOX2 HNRNPA1 HNRNPA2B1 HNRNPA3 HNRNPAB HNRNPD HNRNPH1 HNRNPK HNRNPL HNRNPM HNRNPR HNRNPU HNRNPUL1 HNRNPUL2 HOOK3 HP HP1BP3 HSD17B11 HSD17B12 HSD17B4 HSP90AA1 HSP90AB1 HSP90B1 HSPA2 HSPA4 HSPA4L HSPA5 HSPA6 HSPA8 HSPA9 HSPB1 HSPB6 HSPG2 HSPH1 HUWE1 HYOU1 IARS1 IDH2 IDH3A IGF2R IGL IKBKB IL1RAP ILF2 ILF3 ILK INPP5E IPO4 IPO5 IPO7 IPO9 IQGAP1 IQGAP2 ISOC1 IST1 ITGA2 ITGA3 ITGA6 ITGB1 ITGB4 ITIH5 IVD JCHAIN JUP KARS1 KHDRBS1 KHSRP KIF13B KIF1C KIF3A KIF5B KPNA4 KPNB1 KRT18 KRT19 KRT7 KRT75 KRT76 KRT8 KTN1 KYAT3 LAMA2 LAMA3 LAMA4 LAMA5 LAMB1 LAMB2 LAMC1 LAMC3 LAMP1 LAMP2 LANCL1 LANCL2 LAP3 LARS1 LASP1 LCP1 LDHA LDHB LDLR LEO1 LGALS1 LGALS3BP LIMK2 LIN7C LLGL2 LMAN1 LMAN2 LMLN LMNA LMNB1 LMNB2 LMOD1 LNPEP LRBA LRP1 LRP2 LRRC17 LRRC47 LRRC59 LTA4H LYPLA1 LYPLA2 LZTFL1 M6PR MACF1 MACROH2A1 MACROH2A2 MAP1A MAP1B MAP4 MAPK1 MAPK3 MARS1 MAT2A MATN4 MATR3 MCAM MDH1 MDH2 MECP2 MEMO1 MFGE8 MME MMRN2 MOB1B MOV10 MPO MPST MRC2 MRI1 MSN MTA1 MTA2 MTHFD1 MTPN MTREX MUC16 MVD MVP MYADM MYBBP1A MYH10 MYH11 MYH14 MYH9 MYL12B MYL6 MYLK MYO18A MYO1A MYO1B MYO1C MYO1D MYO6 MYOF NAA10 NAA15 NAALAD2 NACA NAGK NAMPT NANS NAP1L1 NAP1L4 NAPA NAPRT NARS1 NASP NAT10 NAXD NCBP1 NCKAP1 NDRG1 NDRG2 NEK9 NES NFIA NFIB NFIC NHLRC2 NHP2 NIBAN1 NIBAN2 NID1 NID2 NME2 NME5 NMRAL1 NMT1 NONO NOP10 NOP56 NOP58 NPC1 NPEPPS NPTN NQO1 NRAS NRF1 NSF NSFL1C NSUN2 NTN1 NUCLEOLIN NUMA1 NUP93 NUTF2 OGDH OGN OLA1 OSCP1 OSGEP OTUB1 OVGP1 P4HB PA2G4 PABPC1 PABPC4 PACSIN2 PAF1 PAFAH1B1 PAFAH1B2 PAFAH1B3 PAICS PAK2 PANK4 PAPSS1 PARD6B PARK7 PARP1 PARP4 PARVA PCBP1 PCBP2 PCCA PCCB PCK2 PCNA PCYOX1 PDCD10 PDCD4 PDCD6 PDCD6IP PDE2A PDGFRB PDHX PDIA3 PDIA6 PDXDC1 PDXK PDXP PDZK1 PEF1 PELP1 PEPD PFKFB2 PFKL PFKM PFKP PFN2 PGAM1 PGD PGK1 PGLS PGM1 PGM2 PGM5 PGRMC1 PGRMC2 PHF5A PHGDH PICALM PIK3C2A PKHD1L1 PKM PKP1 PLAA PLCD1 PLEC PLIN4 PLP2 PLS1 PLS3 PLSCR3 PLXNB2 PML PMM2 PNP PODN POLR2A POLR2H PON1 PPFIA1 PPM1G PPP1CA PPP1CB PPP1CC PPP1R7 PPP2CA PPP2R1A PPP2R2A PPP2R5A PPP2R5D PPP2R5E PPT1 PRAF2 PRDX1 PRDX4 PRDX5 PRDX6 PREP PRKAA1 PRKACA PRKACB PRKAR2A PRKAR2B PRKCD PRMT1 PRMT5 PRODH PRP4K PRPF19 PRPF31 PRPF4 PRPF40A PRPF8 PRPSAP1 PRRC1 PRXL2A PRXL2B PSAT1 PSMA1 PSMA2 PSMA3 PSMA4 PSMA5 PSMA6 PSMA7 PSMB1 PSMB10 PSMB2 PSMB3 PSMB4 PSMB5 PSMB6 PSMB7 PSMB8 PSMB9 PSMC1 PSMC2 PSMC3 PSMC4 PSMC5 PSMC6 PSMD1 PSMD11 PSMD12 PSMD13 PSMD14 PSMD2 PSMD3 PSMD4 PSMD5 PSMD6 PSMD7 PSME1 PSME2 PSME3 PSPC1 PTBP1 PTGFRN PTGIS PTGR2 PTK7 PTPN1 PTPN2 PTPN23 PTPRA PTPRD PTPRG PTX3 PURA PURB PYCR3 PYGB PYGL QARS1 QDPR QTRT1 RAB10 RAB11B RAB14 RAB18 RAB1A RAB1B RAB22A RAB23 RAB2A RAB34 RAB35 RAB39A RAB3GAP2 RAB5A RAB5B RAB5C RAB6A RAB7A RAB8A RABAC1 RABEP1 RABEP2 RAC1 RACK1 RAD50 RALA RALB RALY RAN RANBP1 RANBP9 RANGAP1 RAP1A RAP1GDS1 RARRES1 RARS1 RASA4B RBBP4 RBBP7 RBM39 RBM47 RBX1 RCC1 RCC2 RCN1 RDH11 REEP5 RELCH RER1 RFTN1 RHEB RHPN2 RIC8A RNH1 RNPEP RO60 ROCK1 ROCK2 RP2 RPA1 RPA2 RPL10 RPL10A RPL13 RPL13A RPL14 RPL18 RPL18A RPL19 RPL21 RPL22 RPL23 RPL24 RPL26 RPL27 RPL27A RPL28 RPL29 RPL3 RPL30 RPL31 RPL32 RPL34 RPL35 RPL36 RPL38 RPL4 RPL5 RPL6 RPL7 RPL7A RPL8 RPL9 RPLP0 RPLP2 RPRD1B RPS11 RPS14 RPS15 RPS15A RPS16 RPS17 RPS2 RPS20 RPS21 RPS24 RPS25 RPS26 RPS27 RPS27A RPS27L RPS28 RPS3 RPS3A RPS4X RPS5 RPS6 RPS6KA1 RPS7 RPS8 RPS9 RPSA RRAS RRBP1 RRM1 RRP12 RTCA RTCB RTN1 RTN3 RTN4 RTRAF RUVBL1 RUVBL2 S100A10 S100A2 S100A4 S100B SAFB SAMHD1 SARS1 SART3 SCAMP2 SCAMP3 SCARB2 SCFD1 SCP2 SDC2 SDCBP SDK1 SEC11A SEC13 SEC16A SEC22B SEC23A SEC23B SEC23IP SEC24A SEC24C SEC24D SEC31A SELENBP1 SEPTIN11 SEPTIN2 SEPTIN6 SEPTIN7 SEPTIN9 SERPINB5 SERPINH1 SF3A1 SF3A2 SF3A3 SF3B1 SF3B2 SF3B3 SF3B6 SFN SFPQ SH3GL1 SHMT2 SKIC2 SKIC3 SKIC8 SLC25A5 SLC44A1 SLC44A2 SLC44A4 SLC4A1 SLK SMARCA2 SMARCA4 SMARCC2 SMARCD2 SMC1A SMC3 SMG1 SMIM5 SMPDL3B SMS SMUG1 SNAP23 SND1 SNF8 SNRNP200 SNRNP40 SNRNP70 SNRPA1 SNRPB2 SNRPD1 SNRPD2 SNRPD3 SNRPE SNRPN SNTB2 SNX2 SNX5 SNX6 SNX9 SORT1 SPON1 SPR SPTAN1 SPTBN1 SPTBN2 SRI SRM SRP68 SRP72 SRPK2 SRRT SRSF1 SRSF10 SRSF2 SRSF3 SRSF6 SRSF7 SRSF9 SSB SSBP1 SSH3 SSR4 SSRP1 ST13 STAG2 STARD5 STAT1 STAT3 STAU2 STIP1 STK24 STK3 STOM STRAP STRIP1 STRN STRN3 STXBP1 STXBP2 SUB1 SUCLG1 SUCLG2 SULT1A1 SULT1C4 SUPT16H SUSD2 SYNCRIP SYNE1 SYNE2 SYNGR1 SYNGR2 SYPL1 TACSTD2 TAGLN TAGLN2 TALDO1 TARDBP TARS1 TBCD TCAF2 TCP1 TEP1 TES TFAM TFG TGFBI TGFBR3 TGM2 THOC2 THY1 THYN1 TJP1 TKFC TKT TLN1 TLN2 TMC4 TMED10 TMED4 TMED7 TMED9 TMEM33 TMPO TMPRSS6 TMSB4X TNC TNPO1 TNPO3 TNR TNS1 TNXB TOP1 TOP2B TP53BP1 TP53RK TPI1 TPM1 TPM2 TPM3 TPM4 TPMT TPP1 TPPP3 TPR TRA2B TRAP1 TRAPPC3 TRAPPC8 TRIM25 TRIM28 TSLIG3B TSN TTC38 TTLL12 TTYH3 TUBA1A TUBA1C TUBB TUBB2A TUBB3 TUBB4B TUBB6 TWF1 TWF2 TXN TXNL1 TXNRD1 U2AF1 UACA UAP1 UBA1 UBA2 UBA5 UBA6 UBE2N UBE2O UBE2V2 UBE3A UBE4A UBE4B UBR4 UFL1 UGDH UGP2 UGT1A1 UNC45A UPF1 UPK3BL2 USO1 USP10 USP14 USP39 USP5 USP7 USP9X UTRN VAMP7 VAPA VARS1 VASP VAT1 VCAN VCL VCP VIM VPS13C VPS18 VPS26A VPS29 VPS35 VPS36 VPS4B VWA1 VWA7 VWF WARS1 WASF2 WDR1 WDR48 WDR77 WDR82 XPNPEP1 XPO1 XPO7 XPOT XRCC5 XRCC6 XYLB YARS1 YBX1 YBX3 YIPF6 YWHAB YWHAE YWHAG YWHAH YWHAQ YWHAZ ZC3HAV1 ZKSCAN8 ZNF326 ZNF384 ZNF638 ZNFX1 ZZEF1
